Paper: PMC1779372
Source: Rummagene, which extracts columns of genes from supplementary tables. Genes are given as human symbols even where the study used another organism, and not in the table's order.

Column: ar2002.nxml--Gene_name
Caption: recognized role of the relevant encoded protein in the biological processes shown in Table **3**  Class distribution of differentially expressed genes with a log odds ratio >1AngiogenesisMT1APLATANGPTL4CTGFENO1PTX3VCLLAMR1PFN1MT2ASPOCKMT1ECCND1CFL1CAPN2MIFWDR1IL8CLSTN1ADAM15EFEMP1KLK9PLXNB1KLK12KLK11DSG2ApoptosisTNFRSF6BPRG1SGKPEA15MTCH1Haemostasis, inflammation and immunityIFITM2B2MILF2LBPPTGDSAZU1Stress/ubiquitinationATOX1UCHL1ANAPC11FTLPMP22SLC38A2PSMC1FKBP4PSMD13PRDX1ANAPC10TransductionGJA1HPCAL1RAC2IL6STARHGDIBGNG10PRDX4RHOAMAP4K1DNA/RNA organizationSBDS/CGI97H3F3BTRUB2AVPI1C1orf34TranscriptionBTF3L3GATA6SOX9RUNX2NFAT5SOX5PFOXA2
Genes (9): CCN2, CXCL8, DSG2, KLK11, KLK12, KLK9, PLAU, PLXNB1, PTX3

Column: ar2002.nxml--Gene_symbol
Genes (65): ADAM15, ANAPC10, ANAPC11, ANGPTL4, ARHGDIB, ATOX1, AVPI1, AZU1, B2M, CAPN2, CCN2, CCND1, CFL1, CLSTN1, CXCL8, DSG2, EFEMP1, ENO1, FKBP4, FOXA2, FTL, GATA6, GJA1, GNG10, H3-3B, HPCAL1, IFITM2, IL6ST, ILF2, KLK11, KLK12, KLK9, LBP, MAP4K1, MIF, MT1A, MT1E, MT2A, MTCH1, NFAT5, PEA15, PFN1, PLAT, PLXNB1, PMP22, PRDX1, PRDX4, PSMC1, PSMD13, PTGDS, PTX3, RAC2, RHOA, RPSA, RUNX2, SGK1, SLC38A2, SOX9, SPOCK1, TNFRSF6B, TRUB2, TTC39A, UCHL1, VCL, WDR1
